Paper: PMC4943026
Gene lists read by software from the paper's tables and supplementary files (Rummagene). Names were converted to human gene symbols, whatever the organism studied; row order is not kept.

Column: v1.xml-Table_3-Symbol
Genes (16): MAPK3 RRAS2 FTH1 UBB STIP1 USP14 FTL MAPK1 DNAJA1 ACTA2 ERP29 CAT NQO1 EPHX1 SOD3 SOD2
